Paper: PMC12571872
Gene lists read by software from the paper's tables and supplementary files (Rummagene). Names were converted to human gene symbols, whatever the organism studied; row order is not kept.

Column: 41590_2025_2301_MOESM4_ESM.xlsx-Tab3_PreNeu-Gene
Genes (38): ALB, ALDOA, ANXA5, CAT, CSN1S1, CSN2, CSN3, CTSD, CTSG, CYB5A, CYCS, GLUD1, GSN, GSTP1, H3-5, HARS1, HBA2, HBB, HRAS, KRT1, KRT10, KRT15, KRT2, KRT9, LALBA, LTF, LYZ, NEDD8, PPIA, PRDX1, PRSS1, RPS27A, SOD1, SUMO1, TXN, UBE2C, UBE2E1, UBE2I
